Paper: PMC11614680
Gene lists read by software from the paper's tables and supplementary files (Rummagene). Names were converted to human gene symbols, whatever the organism studied; row order is not kept.

Column: v1.xml-Table_I-NEKs
Genes (11): NEK5, NEK6, NEK4, NEK10, NEK11, NEK9, NEK7, NEK1, NEK2, NEK8, NEK3
